Source: Rummagene, which extracts columns of genes from supplementary tables. Genes are given as human symbols even where the study used another organism, and not in the table's order.

Genes (49): ANKRD36B, APOBEC3G, APOL2, ATAD3B, BTN3A1, BTNL3, BTNL8, C22orf42, CAPN13, CASP10, CD1A, CD200R1L, CD3G, CD58, CEACAM5, CEACAM8, COL6A5, DMBT1, FMR1NB, GAB4, GOLGA6A, GOLGA8A, GYPA, KIR3DL2, LAIR2, MAP7D3, MMP8, MRPS31, MRPS5, MUCL1, PER3, PILRB, PIP, PLA2G4C, PLAAT2, POTED, PRG3, PSG2, PSG8, SAA4, SIRPB1, SPANXN1, SULT1C3, TMEM14B, TOP2A, TREM1, TSPAN8, ULBP3, VWA5A
Column: gb-2013-14-1-r9-S2.XLS-Table_S1_Genes-Table_S1_Final_list_of_exons_showing_a_significant_increase_of_exonic_changes
Caption: 1 for which we looked for a reference intronic region (Materials and methods; Figure S**2**)  Additional file 2Excel file containing all supplementary tables and their legends  Click here for file

Genes (6): APOL2, CD1A, CD58, PLAAT2, SAA4, ULBP3
Column: gb-2013-14-1-r9-S2.XLS-Table_S4_Validation-Table_S4_Experimental_validation
Caption: 1 for which we looked for a reference intronic region (Materials and methods; Figure S**2**)  Additional file 2Excel file containing all supplementary tables and their legends  Click here for file

Paper: PMC3906575
